Paper: PMC13679611
Gene lists read by software from the paper's tables and supplementary files (Rummagene). Names were converted to human gene symbols, whatever the organism studied; row order is not kept.

Column: jhi_20260093_tables2.docx-0-Gene
Genes (19): GATA2, NFKB2, RAG2, CD40LG, CD3D, ADA, TERT, ITGB2, IL7R, TINF2, CYBB, FOXP3, WAS, DCLRE1C, STAT1, PIK3CD, LAT, DOCK2, ELANE
